Paper: PMC3683584
Source: Rummagene, which extracts columns of genes from supplementary tables. Genes are given as human symbols even where the study used another organism, and not in the table's order.

Column: v1.xml-TABLE_1-Gene
Genes (7): MRPL3, TTN, MYH6, MAX, BAG3, ABCC9, SMAD3
